Paper: PMC7757100
Source: Rummagene, which extracts columns of genes from supplementary tables. Genes are given as human symbols even where the study used another organism, and not in the table's order.

Column: or-45-02-0439.nxml--Cancer_type
Caption: in response to cancer therapy, resulting in chemoresistance or chemosensitivity in body fluids (48,49) (**Table I**)  miRNAs involved in chemotherapyHNCGBMOSCCNSCLCGCHCCPCCRCOC
Genes (5): MMP8, BGLAP, GC, HYCC1, PC
